Paper: PMC7599986
Gene lists read by software from the paper's tables and supplementary files (Rummagene). Names were converted to human gene symbols, whatever the organism studied; row order is not kept.

Column: pathogens-09-00791.nxml--qPCR; pathogens-09-00791.nxml--Genotype
Caption: ortleppi (G5) and genotypes of the E. canadensis cluster (G6, G7, G8 and G10) (**Table 5**)  Reference DNA sample characteristicsG1G3GxG4G5G6G7G8G10G-Omo
Genes (6): BAG6 C6orf47 CLIC1 GPANK1 MSH5 PRB3
